Paper: PMC6169836 (part 1 of 2)
Gene lists read by software from the paper's tables and supplementary files (Rummagene). Names were converted to human gene symbols, whatever the organism studied; row order is not kept.

Column: supp_gad.313007.118_Supplementary_tableS7.xlsx-Table_b-Unnamed_1
Caption: Supplemental Material
Genes (57): AK4 MFN1 RPF2 EIF2A HGH1 TUBA4A MYLK3 PHB1 AHRR PKIA SLC2A5 PPIP5K2 ALDH3A1 S100A6 TTC27 NQO1 NSUN2 PWP2 CHLSN DIS3 NAA25 TSLIG3A RRP9 EEF1E1 EXOC7 DDAH1 BOP1 KLHDC9 C1QTNF9 ZBED4 SSX2IP OGFOD1 GPS1 NOLC1 METAP2 ACLY ADH7 FTSJ3 RNF17 POLR1B TPK1 PSMA5 MYBBP1A CHTF18 GEMIN5 FKTN SLC4A7 BUD23 SUPV3L1 NIF3L1 DPH1 CEBPZ NDRG1 DDX10 JMJD6 BDH1 AHR

Column: supp_gad.313007.118_Supplementary_tableS7.xlsx-Table_b-Unnamed_3
Caption: Supplemental Material
Genes (21): CEBPZ GEMIN5 RRP9 EEF1E1 PWP2 SUPV3L1 JMJD6 DIS3 BOP1 NQO1 MYBBP1A EIF2A NSUN2 RPF2 NOLC1 DDX10 FTSJ3 BUD23 CHLSN TSLIG3A METAP2

Column: supp_gad.313007.118_Supplementary_tableS7.xlsx-Table_b-Unnamed_4
Caption: Supplemental Material
Genes (16): AHRR EEF1E1 DDX10 ACLY NOLC1 POLR1B NAA25 PHB1 GEMIN5 SSX2IP RRP9 SUPV3L1 OGFOD1 TTC27 PSMA5 NSUN2

Column: supp_gad.313007.118_Supplementary_tableS7.xlsx-Table_b-Unnamed_5
Caption: Supplemental Material
Genes (13): PWP2 NOLC1 NQO1 FTSJ3 AHRR HGH1 TSLIG3A MYBBP1A SUPV3L1 NAA25 SSX2IP GEMIN5 BOP1

Column: supp_gad.313007.118_Supplementary_tableS7.xlsx-Table_b-Unnamed_6
Caption: Supplemental Material
Genes (17): RRP9 PWP2 TSLIG3A SLC2A5 BDH1 MYBBP1A NAA25 PSMA5 AK4 NOLC1 DDX10 BOP1 CHLSN POLR1B SUPV3L1 PHB1 GEMIN5

Column: supp_gad.313007.118_Supplementary_tableS7.xlsx-Table_b-Unnamed_7
Caption: Supplemental Material
Genes (17): MYBBP1A TSLIG3A BOP1 SUPV3L1 RPF2 PWP2 NOLC1 GEMIN5 METAP2 RRP9 BUD23 DDX10 CEBPZ NSUN2 CHLSN FTSJ3 NQO1

Column: supp_gad.313007.118_Supplementary_tableS7.xlsx-Table_b-Unnamed_8
Caption: Supplemental Material
Genes (15): GEMIN5 NAA25 BOP1 NSUN2 GPS1 EEF1E1 POLR1B TSLIG3A PWP2 DIS3 JMJD6 NOLC1 SUPV3L1 RPF2 MYBBP1A

Column: supp_gad.313007.118_Supplementary_tableS7.xlsx-Table_b-Unnamed_9
Caption: Supplemental Material
Genes (14): NAA25 MYBBP1A NOLC1 DDX10 POLR1B PHB1 GEMIN5 AK4 TSLIG3A SLC2A5 BDH1 PSMA5 RRP9 CHLSN

Column: supp_gad.313007.118_Supplementary_tableS7.xlsx-Table_b-Unnamed_10
Caption: Supplemental Material
Genes (11): RRP9 FTSJ3 GEMIN5 PWP2 DIS3 RPF2 OGFOD1 BOP1 EIF2A BUD23 NOLC1

Column: supp_gad.313007.118_Supplementary_tableS7.xlsx-Table_b-Unnamed_11
Caption: Supplemental Material
Genes (10): NOLC1 TUBA4A PHB1 RRP9 ACLY EEF1E1 TSLIG3A PWP2 SLC4A7 CEBPZ

Column: supp_gad.313007.118_Supplementary_tableS7.xlsx-Table_b-Unnamed_12
Caption: Supplemental Material
Genes (11): EEF1E1 BOP1 RRP9 RPF2 BUD23 NOLC1 NSUN2 FTSJ3 POLR1B PWP2 DIS3

Column: supp_gad.313007.118_Supplementary_tableS7.xlsx-Table_b-Unnamed_13
Caption: Supplemental Material
Genes (8): AK4 BUD23 NSUN2 BOP1 MYBBP1A RRP9 FTSJ3 RPF2

Column: supp_gad.313007.118_Supplementary_tableS7.xlsx-Table_b-Unnamed_14
Caption: Supplemental Material
Genes (9): PWP2 RRP9 FTSJ3 RPF2 BOP1 EIF2A BUD23 NOLC1 DIS3

Column: supp_gad.313007.118_Supplementary_tableS7.xlsx-Table_b-Unnamed_15
Caption: Supplemental Material
Genes (8): NOLC1 GEMIN5 PHB1 MYBBP1A RRP9 BOP1 DDX10 SUPV3L1

Column: supp_gad.313007.118_Supplementary_tableS7.xlsx-Table_b-Unnamed_16
Caption: Supplemental Material
Genes (12): JMJD6 NOLC1 PWP2 NSUN2 FTSJ3 BUD23 GEMIN5 BOP1 RPF2 SUPV3L1 RRP9 DIS3

Column: supp_gad.313007.118_Supplementary_tableS7.xlsx-Table_b-Unnamed_17
Caption: Supplemental Material
Genes (12): RPF2 MYBBP1A POLR1B JMJD6 RRP9 NSUN2 BOP1 DIS3 BUD23 PWP2 NOLC1 FTSJ3

Column: supp_gad.313007.118_Supplementary_tableS7.xlsx-Table_b-Unnamed_18
Caption: Supplemental Material
Genes (8): BOP1 PWP2 BUD23 DIS3 NOLC1 FTSJ3 RRP9 RPF2

Column: supp_gad.313007.118_Supplementary_tableS7.xlsx-Table_b-Unnamed_19
Caption: Supplemental Material
Genes (9): RRP9 BUD23 BOP1 NSUN2 NOLC1 FTSJ3 PWP2 RPF2 DIS3

Column: supp_gad.313007.118_Supplementary_tableS7.xlsx-Table_b-Unnamed_20
Caption: Supplemental Material
Genes (8): BOP1 PHB1 BUD23 EEF1E1 PWP2 NOLC1 NIF3L1 RRP9

Column: supp_gad.313007.118_Supplementary_tableS7.xlsx-Table_b-Unnamed_21
Caption: Supplemental Material
Genes (5): MYBBP1A RRP9 PHB1 NOLC1 SUPV3L1

Column: supp_gad.313007.118_Supplementary_tableS7.xlsx-Table_b-Unnamed_22
Caption: Supplemental Material
Genes (7): MYBBP1A EEF1E1 NOLC1 NSUN2 RPF2 TSLIG3A NAA25

Column: supp_gad.313007.118_Supplementary_tableS7.xlsx-Table_b-Unnamed_23
Caption: Supplemental Material
Genes (5): BOP1 AK4 CEBPZ NOLC1 DDX10

Column: supp_gad.313007.118_Supplementary_tableS7.xlsx-Table_b-Unnamed_24
Caption: Supplemental Material
Genes (9): PHB1 ACLY EEF1E1 AK4 MYBBP1A GPS1 NOLC1 DDX10 BOP1

Column: supp_gad.313007.118_Supplementary_tableS7.xlsx-Table_b-Unnamed_25
Caption: Supplemental Material
Genes (8): TSLIG3A TUBA4A CEBPZ RRP9 METAP2 NOLC1 PHB1 AK4

Column: supp_gad.313007.118_Supplementary_tableS7.xlsx-Table_b-Unnamed_26
Caption: Supplemental Material
Genes (9): SLC4A7 NOLC1 PSMA5 CEBPZ SSX2IP NQO1 AK4 MFN1 OGFOD1

Column: supp_gad.313007.118_Supplementary_tableS7.xlsx-Table_b-Unnamed_27
Caption: Supplemental Material
Genes (13): ZBED4 RRP9 SUPV3L1 MFN1 BOP1 CEBPZ PWP2 PSMA5 METAP2 ACLY EEF1E1 NOLC1 DDX10

Column: supp_gad.313007.118_Supplementary_tableS7.xlsx-Table_b-Unnamed_28
Caption: Supplemental Material
Genes (8): HGH1 PWP2 CHTF18 POLR1B DIS3 SLC4A7 EIF2A NOLC1

Column: supp_gad.313007.118_Supplementary_tableS7.xlsx-Table_b-Unnamed_30
Caption: Supplemental Material
Genes (5): PWP2 NDRG1 DDX10 BOP1 NOLC1

Column: supp_gad.313007.118_Supplementary_tableS7.xlsx-Table_b-Unnamed_33
Caption: Supplemental Material
Genes (8): PSMA5 CEBPZ AK4 OGFOD1 SSX2IP MFN1 RPF2 EEF1E1

Column: supp_gad.313007.118_Supplementary_tableS7.xlsx-Table_b-Unnamed_35
Caption: Supplemental Material
Genes (5): RRP9 BDH1 PHB1 FTSJ3 S100A6

Column: supp_gad.313007.118_Supplementary_tableS7.xlsx-Table_b-Unnamed_36
Caption: Supplemental Material
Genes (8): BUD23 MYBBP1A DDX10 RRP9 PSMA5 EEF1E1 CEBPZ POLR1B

Column: supp_gad.313007.118_Supplementary_tableS7.xlsx-Table_b-Unnamed_37
Caption: Supplemental Material
Genes (5): GEMIN5 OGFOD1 PWP2 RPF2 EIF2A

Column: supp_gad.313007.118_Supplementary_tableS7.xlsx-Table_b-Unnamed_38
Caption: Supplemental Material
Genes (5): TUBA4A NDRG1 PKIA DDAH1 MFN1

Column: supp_gad.313007.118_Supplementary_tableS7.xlsx-Table_b-Unnamed_39
Caption: Supplemental Material
Genes (5): ACLY AK4 TUBA4A EEF1E1 RRP9

Column: supp_gad.313007.118_Supplementary_tableS7.xlsx-Table_b-Unnamed_40
Caption: Supplemental Material
Genes (8): PSMA5 BOP1 NOLC1 METAP2 EEF1E1 DDX10 ACLY CEBPZ

Column: supp_gad.313007.118_Supplementary_tableS7.xlsx-Table_b-Unnamed_42
Caption: Supplemental Material
Genes (10): METAP2 DDX10 PWP2 CEBPZ PPIP5K2 MFN1 SUPV3L1 PSMA5 EEF1E1 NOLC1

Column: supp_gad.313007.118_Supplementary_tableS7.xlsx-Table_b-Unnamed_43
Caption: Supplemental Material
Genes (5): BUD23 TSLIG3A PHB1 EEF1E1 RRP9

Column: supp_gad.313007.118_Supplementary_tableS7.xlsx-Table_b-Unnamed_44
Caption: Supplemental Material
Genes (11): SUPV3L1 DDX10 PPIP5K2 CHTF18 AK4 TPK1 TUBA4A ACLY NOLC1 MYLK3 MFN1

Column: supp_gad.313007.118_Supplementary_tableS7.xlsx-Table_b-Unnamed_45
Caption: Supplemental Material
Genes (6): PKIA BOP1 EEF1E1 RRP9 NOLC1 NQO1

Column: supp_gad.313007.118_Supplementary_tableS7.xlsx-Table_b-Unnamed_46
Caption: Supplemental Material
Genes (6): DDX10 NDRG1 TUBA4A MFN1 AK4 DDAH1

Column: supp_gad.313007.118_Supplementary_tableS7.xlsx-Table_b-Unnamed_47
Caption: Supplemental Material
Genes (5): RRP9 NOLC1 TUBA4A NDRG1 S100A6

Column: supp_gad.313007.118_Supplementary_tableS7.xlsx-Table_b-Unnamed_48
Caption: Supplemental Material
Genes (5): TUBA4A BUD23 BDH1 PKIA AK4

Column: supp_gad.313007.118_Supplementary_tableS7.xlsx-Table_b-Unnamed_50
Caption: Supplemental Material
Genes (5): NQO1 TUBA4A S100A6 DDAH1 CEBPZ

Column: supp_gad.313007.118_Supplementary_tableS7.xlsx-Table_b-Unnamed_52
Caption: Supplemental Material
Genes (5): OGFOD1 PHB1 TUBA4A BOP1 NAA25

Column: supp_gad.313007.118_Supplementary_tableS7.xlsx-Table_b-Unnamed_53
Caption: Supplemental Material
Genes (7): NSUN2 PWP2 FTSJ3 BOP1 RRP9 OGFOD1 JMJD6

Column: supp_gad.313007.118_Supplementary_tableS7.xlsx-Table_b-Unnamed_55
Caption: Supplemental Material
Genes (6): SSX2IP EIF2A MYLK3 RPF2 PWP2 OGFOD1

Column: supp_gad.313007.118_Supplementary_tableS7.xlsx-Table_b-Unnamed_56
Caption: Supplemental Material
Genes (6): DDAH1 DDX10 PWP2 ALDH3A1 PKIA NDRG1

Column: supp_gad.313007.118_Supplementary_tableS7.xlsx-Table_b-Unnamed_58
Caption: Supplemental Material
Genes (6): RRP9 NOLC1 ZBED4 EEF1E1 BDH1 BOP1

Column: supp_gad.313007.118_Supplementary_tableS7.xlsx-Table_b-Unnamed_61
Caption: Supplemental Material
Genes (9): DDX10 NOLC1 METAP2 PWP2 ACLY AHR BUD23 NIF3L1 S100A6

Column: supp_gad.313007.118_Supplementary_tableS7.xlsx-Table_b-Unnamed_63
Caption: Supplemental Material
Genes (7): S100A6 NDRG1 PPIP5K2 BOP1 ACLY AK4 NQO1

Column: supp_gad.313007.118_Supplementary_tableS7.xlsx-Table_b-Unnamed_64
Caption: Supplemental Material
Genes (6): NSUN2 RPF2 TTC27 PKIA FTSJ3 BOP1

Column: supp_gad.313007.118_Supplementary_tableS7.xlsx-Table_b-Unnamed_67
Caption: Supplemental Material
Genes (6): AK4 NOLC1 PKIA PSMA5 SLC2A5 TPK1

Column: supp_gad.313007.118_Supplementary_tableS7.xlsx-Table_b-Unnamed_70
Caption: Supplemental Material
Genes (9): SUPV3L1 PPIP5K2 AK4 ACLY MYLK3 CHTF18 NOLC1 TPK1 DDX10

Column: supp_gad.313007.118_Supplementary_tableS7.xlsx-Table_b-Unnamed_75
Caption: Supplemental Material
Genes (5): EEF1E1 NOLC1 BOP1 PKIA NQO1

Column: supp_gad.313007.118_Supplementary_tableS7.xlsx-Table_b-Unnamed_76
Caption: Supplemental Material
Genes (7): ALDH3A1 ADH7 MYBBP1A JMJD6 OGFOD1 BDH1 NQO1

Column: supp_gad.313007.118_Supplementary_tableS7.xlsx-Table_b-Unnamed_81
Caption: Supplemental Material
Genes (6): RRP9 PKIA DDAH1 TTC27 NOLC1 ACLY

Column: supp_gad.313007.118_Supplementary_tableS7.xlsx-Table_b-Unnamed_83
Caption: Supplemental Material
Genes (7): CHLSN HGH1 TTC27 TSLIG3A KLHDC9 ACLY EEF1E1

Column: supp_gad.313007.118_Supplementary_tableS7.xlsx-Table_b-Unnamed_84
Caption: Supplemental Material
Genes (5): GEMIN5 MYBBP1A CEBPZ TTC27 TPK1

Column: supp_gad.313007.118_Supplementary_tableS7.xlsx-Table_b-Unnamed_85
Caption: Supplemental Material
Genes (7): ACLY DIS3 CEBPZ TUBA4A RPF2 NOLC1 DDX10

Column: supp_gad.313007.118_Supplementary_tableS7.xlsx-Table_b-Unnamed_93
Caption: Supplemental Material
Genes (5): SSX2IP AK4 TUBA4A NOLC1 PSMA5

Column: supp_gad.313007.118_Supplementary_tableS7.xlsx-Table_b-Unnamed_94
Caption: Supplemental Material
Genes (6): NQO1 ALDH3A1 ADH7 BDH1 JMJD6 OGFOD1

Column: supp_gad.313007.118_Supplementary_tableS7.xlsx-Table_b-Unnamed_95
Caption: Supplemental Material
Genes (6): GPS1 EIF2A GEMIN5 OGFOD1 RPF2 PWP2

Column: supp_gad.313007.118_Supplementary_tableS7.xlsx-Table_b-Unnamed_98
Caption: Supplemental Material
Genes (6): GPS1 ACLY NQO1 TUBA4A NDRG1 DPH1

Column: supp_gad.313007.118_Supplementary_tableS7.xlsx-Table_b-Unnamed_102
Caption: Supplemental Material
Genes (6): MYBBP1A DDX10 EEF1E1 POLR1B NOLC1 TPK1

Column: supp_gad.313007.118_Supplementary_tableS2.xlsx-Sheet1-PROTEIN
Caption: Supplemental Material
Genes (10): BOP1 NOLC1 OGFOD1 DDX10 UBTF MYC ARNT EEF1E1 AHR PWP2

Column: supp_gad.313007.118_Supplementary_tableS6.xlsx-Table_b-Unnamed_1
Caption: Supplemental Material
Genes (84): PTMS HSPB6 POU6F1 CROT KLF4 ING1 HCN2 NFATC4 GRIN2D TMEM50B SEC14L2 PAQR8 KIF5C USP2 SMAD3 DUOXA1 APBB1 TMEM134 SPEF1 SLC49A4 MXD3 ATCAY NR4A1 TRPM4 IRS1 GRAMD2B HERPUD2 MAP1A PLEKHG2 TMCC2 CXCL12 CNP CYP26B1 LTBP2 TSHZ3 EDNRA NBL1 ID3 APOL3 DNAJB9 MDFIC DUOX1 NECTIN1 INPP5A FAM131B TSC22D3 LRRK1 PDGFB COL11A1 TSPAN3 NUAK1 CEBPA CNIH2 NLRX1 PLPP3 GPR176 SLC41A2 MYL9 GLI1 GATA3 GPR153 PPP1R3A SLC2A8 FGF7 YPEL5 CDC42EP2 PHC1 CDC42EP3 ARL4C ZMIZ1 CX3CL1 CPT1B LMBR1L FOSB ALX1 HMOX1 MYO1F RALA SLC9A9 GPR137 LEMD2 MAPKAPK2 SMAD7 TMEM127

Column: supp_gad.313007.118_Supplementary_tableS6.xlsx-Table_b-Unnamed_3
Caption: Supplemental Material
Genes (19): GATA3 PDGFB USP2 HERPUD2 TMCC2 NR4A1 CX3CL1 YPEL5 LTBP2 DNAJB9 CROT HMOX1 SPEF1 FOSB MXD3 MAPKAPK2 LMBR1L NLRX1 CDC42EP3

Column: supp_gad.313007.118_Supplementary_tableS6.xlsx-Table_b-Unnamed_4
Caption: Supplemental Material
Genes (20): HMOX1 FGF7 GATA3 ALX1 USP2 CEBPA CXCL12 NFATC4 GLI1 CX3CL1 EDNRA MAPKAPK2 APBB1 DUOXA1 TRPM4 PLPP3 SMAD3 NBL1 CYP26B1 PDGFB

Column: supp_gad.313007.118_Supplementary_tableS6.xlsx-Table_b-Unnamed_5
Caption: Supplemental Material
Genes (21): APBB1 SMAD3 TRPM4 GATA3 NBL1 ALX1 SMAD7 TSC22D3 HMOX1 USP2 CYP26B1 DUOXA1 FGF7 EDNRA GLI1 CXCL12 NECTIN1 KLF4 PDGFB NFATC4 CX3CL1

Column: supp_gad.313007.118_Supplementary_tableS6.xlsx-Table_b-Unnamed_6
Caption: Supplemental Material
Genes (21): PDGFB GLI1 APBB1 EDNRA SMAD3 MAPKAPK2 GATA3 NFATC4 SEC14L2 MDFIC FGF7 NR4A1 FOSB HMOX1 KLF4 SMAD7 CEBPA PLPP3 IRS1 ZMIZ1 ALX1

Column: supp_gad.313007.118_Supplementary_tableS6.xlsx-Table_b-Unnamed_7
Caption: Supplemental Material
Genes (12): MYL9 EDNRA ARL4C KLF4 CDC42EP3 MAP1A DNAJB9 MYO1F TSC22D3 CXCL12 NUAK1 NR4A1

Column: supp_gad.313007.118_Supplementary_tableS6.xlsx-Table_b-Unnamed_8
Caption: Supplemental Material
Genes (21): COL11A1 USP2 CXCL12 CNP RALA CX3CL1 TRPM4 PDGFB KIF5C NECTIN1 MAP1A FGF7 HMOX1 FOSB SMAD3 GATA3 GRIN2D EDNRA MAPKAPK2 NR4A1 FAM131B

Column: supp_gad.313007.118_Supplementary_tableS6.xlsx-Table_b-Unnamed_9
Caption: Supplemental Material
Genes (15): CNIH2 EDNRA PLPP3 NBL1 GLI1 FGF7 TRPM4 SMAD7 SMAD3 PDGFB GATA3 HMOX1 CX3CL1 CXCL12 KLF4

Column: supp_gad.313007.118_Supplementary_tableS6.xlsx-Table_b-Unnamed_10
Caption: Supplemental Material
Genes (21): PDGFB FOSB CEBPA CX3CL1 GATA3 SMAD3 NR4A1 CYP26B1 LTBP2 CXCL12 SLC2A8 FGF7 SMAD7 DNAJB9 DUOX1 HCN2 ID3 MAPKAPK2 PAQR8 IRS1 KLF4

Column: supp_gad.313007.118_Supplementary_tableS6.xlsx-Table_b-Unnamed_11
Caption: Supplemental Material
Genes (15): PDGFB CX3CL1 ZMIZ1 PLPP3 HMOX1 SMAD3 COL11A1 NR4A1 GATA3 POU6F1 ID3 SMAD7 NFATC4 LEMD2 EDNRA

Column: supp_gad.313007.118_Supplementary_tableS6.xlsx-Table_b-Unnamed_12
Caption: Supplemental Material
Genes (17): CEBPA NBL1 CYP26B1 FGF7 APBB1 GLI1 DUOXA1 EDNRA CX3CL1 PDGFB ALX1 HMOX1 GATA3 USP2 CXCL12 TRPM4 SMAD3

Column: supp_gad.313007.118_Supplementary_tableS6.xlsx-Table_b-Unnamed_13
Caption: Supplemental Material
Genes (14): PHC1 LTBP2 MYL9 MDFIC PLPP3 FOSB SMAD7 DNAJB9 COL11A1 NR4A1 CXCL12 GATA3 KLF4 USP2

Column: supp_gad.313007.118_Supplementary_tableS6.xlsx-Table_b-Unnamed_14
Caption: Supplemental Material
Genes (18): KLF4 SMAD3 IRS1 DUOX1 EDNRA SMAD7 CXCL12 NR4A1 PDGFB HMOX1 FOSB HCN2 PAQR8 SLC2A8 LTBP2 GATA3 FGF7 CROT

Column: supp_gad.313007.118_Supplementary_tableS6.xlsx-Table_b-Unnamed_15
Caption: Supplemental Material
Genes (18): ING1 HMOX1 ZMIZ1 PDGFB CXCL12 GLI1 KLF4 SMAD3 IRS1 TRPM4 NUAK1 GATA3 NR4A1 EDNRA CEBPA FGF7 TMEM127 CX3CL1

Column: supp_gad.313007.118_Supplementary_tableS6.xlsx-Table_b-Unnamed_16
Caption: Supplemental Material
Genes (18): ID3 GATA3 TSC22D3 MDFIC EDNRA PDGFB SMAD7 ATCAY SMAD3 KLF4 NFATC4 HMOX1 MXD3 TSHZ3 FOSB USP2 ALX1 CEBPA

Column: supp_gad.313007.118_Supplementary_tableS6.xlsx-Table_b-Unnamed_17
Caption: Supplemental Material
Genes (18): RALA FGF7 CDC42EP3 PDGFB GATA3 IRS1 CDC42EP2 HMOX1 MDFIC SMAD7 LRRK1 GRIN2D NFATC4 ARL4C NUAK1 MAPKAPK2 CNIH2 EDNRA

Column: supp_gad.313007.118_Supplementary_tableS6.xlsx-Table_b-Unnamed_18
Caption: Supplemental Material
Genes (16): HMOX1 SMAD3 TMEM127 CXCL12 GATA3 GLI1 CYP26B1 KLF4 LEMD2 CX3CL1 IRS1 NFATC4 SMAD7 NLRX1 NBL1 CNIH2
